Source: Rummagene, which extracts columns of genes from supplementary tables. Genes are given as human symbols even where the study used another organism, and not in the table's order.

Genes (5): APOE, BCAM, CELSR2, NECTIN2, PSRC1
Column: 12967_2025_6670_MOESM1_ESM.pdf-9-Gene_nearest

Genes (7): APOC1, APOE, HAPLN4, NECTIN2, PNPLA3, SUGP1, TM6SF2
Column: 12967_2025_6670_MOESM1_ESM.pdf-10-SUGP1

Genes (8): APOE, CELSR2, GATAD2A, HAPLN4, MAU2, PNPLA3, SUGP1, TOMM40
Column: 12967_2025_6670_MOESM1_ESM.pdf-11-APOE

Paper: PMC12247398
